Paper: PMC10287158
Source: Rummagene, which extracts columns of genes from supplementary tables. Genes are given as human symbols even where the study used another organism, and not in the table's order.

Column: elife-69322-fig3-figsupp1-data1.xlsx-Suppl_F_2C-Unnamed_8; elife-69322-fig3-figsupp1-data1.xlsx-Suppl_F_2D-Unnamed_8; elife-69322-fig3-data1.xlsx-F_3C-Unnamed_2; elife-69322-fig3-data1.xlsx-F_3G-Unnamed_2
Caption: Frequency of hematopoietic progenitors
Genes (5): MPP3 NT5C2 MATN1 MPP4 MPP2
